Paper: PMC6541097
Source: Rummagene, which extracts columns of genes from supplementary tables. Genes are given as human symbols even where the study used another organism, and not in the table's order.

Column: 10-1055-s-0043-121594.nxml--Tumor_antigen; 10-1055-s-0043-121594.nxml--Tumorantigen
Caption: Antikörper gegen EGFR und Her2 werden seit Jahren in der Klinik angewendet (Cetuximab, Trastuzumab, **Tab. 1**)  Tab. 1 Tumorantigen-mAbCA-125CD19CD20CD22CD33CD38CD4CD52DLL3 (delta-like protein 3)EGFREpCAM-AntigenHER2/neu-RezeptorHER2/neu, HER2/neu-Rezeptor
Genes (7): CD19 CD22 CD33 CD38 CD4 CD52 EGFR

Column: 10-1055-s-0043-121594.nxml--Molecule; 10-1055-s-0043-121594.nxml--Molekül
Genes (7): BTLA CD276 CTLA4 HAVCR2 LAG3 VSIR VTCN1
